Paper: PMC3516299
Gene lists read by software from the paper's tables and supplementary files (Rummagene). Names were converted to human gene symbols, whatever the organism studied; row order is not kept.

Column: v1.xml-Table_2-Gene
Genes (6): ABCC4 FMO3 NQO1 CYP1B1 ABCB1 CYP3A5

Column: v1.xml-Table_3-Genes
Genes (7): DPYD SLCO1B1 CYP2C19 CYP2D6 CYP2C9 UGT1A1 TPMT
